Gene lists read by software from the paper's tables and supplementary files (Rummagene). Names were converted to human gene symbols, whatever the organism studied; row order is not kept.

Genes (6): SRY, TLX2, SRF, MEIS1, LEF1, ZEB1
Column: MB-005-b900177h.nxml--TF
Caption: an oncomiR and a target or a TF and an oncomiR were present (see **Table 4**)  Cancer-related circuits. Here, we report the circuits that involve at least two cancer related items. For each circuit we indicated the circuit id (FFL id) in the first column, the master transcription factor (TF) in the second column, the microRNA (miRNA) in the third column and the joint protein-coding target genes (JTs) in the fourth column. For each circuit, only its cancer related items are listed in the table, according to the role they serve within the circuit. In the upper panel we report circuits for which the regulatory motifs in the promoter regions of the miRNA and of the JTs can be associated to a known TF. In the bottom panel we report circuits for which the regulatory motif is uncharacterized. FFL id is the identifier of a certain merged circuit, composed by the TF and miRNA names (TF|miRNA), or, in case of unknown TF, by the exact DNA motif and the miRNA name. Mature miRNA ids are written according to the standard nomenclature of miRBase,47 for the TF and JT protein-coding genes, we used the standard HGNC ids. For each circuit, the complete list of joint targets is available in the ESI, supplementary file S8†DDIT3MTCP1TPR, USP6CCND2MYH11, BCL9MYCNBCL2RPL22, BCL2APC, ATF1IRF4SS18EXT1,COL1A1BRAF, ATIC

Genes (7): DDIT3, IRF4, SS18, CCND2, BCL2, MYCN, MTCP1
Column: MB-005-b900177h.nxml--JTs

Paper: PMC2898627
